Gene lists read by software from the paper's tables and supplementary files (Rummagene). Names were converted to human gene symbols, whatever the organism studied; row order is not kept.

Genes (5): IFNG IL10 IL4 IL6 TNF
Column: 40635_2021_Article_371.nxml--Cytokines
Caption: the experiment between LF and HF group for the cytokines IFN-α, IFN-γ, IL-1β, IL-10, IL-1**2**  Cytokine measurements in plasma of low- vs high-flow groupIFN-alphaIFN-gammaIL-1betaIL-10IL-12p40IL-4IL-6IL-8TNF-alpha

Paper: PMC7862464
